Paper: PMC8213090
Source: Rummagene, which extracts columns of genes from supplementary tables. Genes are given as human symbols even where the study used another organism, and not in the table's order.

Column: fonc-11-694594.nxml--Gene_Symbol
Caption: Kyoto Encyclopedia of Genes and Genomes (KEGG) were selected for the following analysis ( **Table 1**)  Gene list of “Synthesis and degradation of ketone bodies”HMGCLHMGCS1HMGCS2ACAT1ACAT2OXCT1HMGCLL1BDH2BDH1OXCT2
Genes (10): HMGCS1, HMGCS2, OXCT2, ACAT2, HMGCLL1, BDH1, BDH2, ACAT1, OXCT1, HMGCL
